Gene lists read by software from the paper's tables and supplementary files (Rummagene). Names were converted to human gene symbols, whatever the organism studied; row order is not kept.

Genes (24): WDR1, AP1B1, CSN3, DAGLB, FBXO48, TGOLN2, COL1A2, SMAGP, MRPS16, IL4R, PROS1, SEC22A, PRKD3, ZNF532, EEF1A1, CAMKK2, FTH1, EIF4G2, CENPP, ACBD4, RAMP2, LENG8, LBR, TBX21
Column: nutrients-01-00235.nxml--Gene
Caption: two breeds at stages 01 (Table 2, Appendix) and 36 genes at stage 02 (**Table 3**)  Differentially expressed genes, stage 02C5H12orf45CAMKK2PROS1CENPPFBXO48WDR1EIF4G2LENG8DAGLBSMAGP--LOC539596EEF1A1AP1B1LBRSEC22ALOC782414LOC784355PRKD3IL4RCSN3TBX21ZNF532COL1A2MRPS16RAMP2ACBD4TGOLN2FTH1

Genes (6): RPS8, PFN1, RPL39, IGLL1, RPS18, FTH1
Column: nutrients-01-00235.pdf-1-Gene

Genes (28): MORC3, PLEKHA2, FEM1A, ATP2A2, ERBIN, UBE2E3, MPV17, PIK3R4, RPS20, RAB5C, ANGPTL4, RPUSD2, HK3, ST6GAL1, SPINT2, TNNT3, ALAS1, FBXO11, PTPN13, PDCL, SAT1, ALDH2, COL3A1, MEOX1, TYK2, VAV3, RUSC1, ITPKC
Column: nutrients-01-00235.pdf-2-ASPHD2

Genes (22): IGFLR1, FCHO2, GRSF1, CLCN6, ABI2, HEXB, RASGRP3, SPRYD3, LRRC59, AUP1, RERE, FANCG, RBM33, PNN, ANAPC11, CALCA, TJP1, CLDND1, RPUSD3, RAP2C, WDR75, ADAMTS1
Column: nutrients-01-00235.pdf-3---_1

Genes (29): NUFIP2, ST3GAL2, EFEMP2, MAT1A, QSOX1, TSC22D4, ALDH7A1, MS4A1, PANK4, CCDC61, CD37, SLC9D1, ABHD4, RUNX1, ARFRP1, DNAJC24, LGI2, CAMK2D, MCM7, SMAP2, AHDC1, SLC3A1, NDUFS2, GNG2, ZNF134, SLC39A6, DENND2A, KRTAP3-1, NKAPL
Column: nutrients-01-00235.pdf-4---_1

Genes (30): TAF2, PLD3, PIGT, METTL3, WWP2, TALDO1, IL11RA, GALNT7, CAPN7, EXOC2, TES, RPA1, CERCAM, BRD2, KIF11, GAL, F8, DRG2, FBLN2, CDCA2, DSTYK, USP9X, CFLAR, PRSS16, UNC45A, COL1A1, SH3BP5, PDE4B, CDH5, PDZD2
Column: nutrients-01-00235.pdf-5-RNF185

Genes (27): EEF1A1, PROS1, RASA3, FBXO48, WDR1, PLEK, LRRCC1, SH3PXD2B, TNXB, CSN3, LITAF, CSN2, LBR, STK38, ZNF318, SMAGP, DAGLB, AP1B1, EIF4G2, CAMKK2, SEC22A, RIPK1, LENG8, LYSMD2, IL4R, PRKD3, CENPP
Column: nutrients-01-00235.pdf-6-LOC784704

Genes (7): FTH1, ZNF532, ACBD4, MRPS16, TGOLN2, RAMP2, COL1A2
Column: nutrients-01-00235.pdf-7-TBX21

Paper: PMC3257605
